Source: Rummagene, which extracts columns of genes from supplementary tables. Genes are given as human symbols even where the study used another organism, and not in the table's order.

Genes (9): USH1G, USH1C, MYO7A, WHRN, CLRN1, CDH23, ADGRV1, USH2A, PCDH15
Column: v1.xml-Table_1-Locus

Genes (10): MYO7A, PCDH15, WHRN, CDH23, USH2A, USH1G, USH1C, CLRN1, PDZD7, ADGRV1
Column: v1.xml-Table_1-Gene

Paper: PMC4345041
